Paper: PMC11615817
Gene lists read by software from the paper's tables and supplementary files (Rummagene). Names were converted to human gene symbols, whatever the organism studied; row order is not kept.

Column: ADVS-11-2405711.nxml-Table_2-Abbreviation
Genes (5): BGN, DCN, SCX, TNC, TNMD

Column: ADVS-11-2405711.nxml-Table_5-Symbol
Genes (83): ABCB1, ACAN, ACTA1, ACVR1, AHSG, ALPL, BGLAP, BGN, BMP1, BMP2, BMP4, BMP6, BMP7, BMPR1A, BMPR2, CASP3, COL11A1, COL14A1, COL1A1, COL1A2, COL2A1, COL3A1, COL4A1, COL5A1, COL6A1, COMP, DCN, DLX5, EGR1, FGF10, GDF15, GDF5, GDF6, GDF7, HAT1, HDAC1, HNF1A, IBSP, IGF1, ITGA1, ITGA2, ITGA3, ITGA4, ITGA5, ITGAX, ITGB1, ITGB3, ITGB5, KAT2B, KCNK2, KCNK4, KDR, MGP, MKX, PIEZO1, PIEZO2, PIK3CG, PTEN, PTK2, PXN, RUNX2, SCX, SMAD3, SMAD4, SMAD9, SMURF1, SMURF2, SOX9, SP7, SPARC, SPP1, TBX5, TGFB1, THBS4, TLN1, TNC, TNMD, TRPA1, TRPV1, TWIST1, VCL, VEGFA, ZYX
